Paper: PMC3683849
Gene lists read by software from the paper's tables and supplementary files (Rummagene). Names were converted to human gene symbols, whatever the organism studied; row order is not kept.

Column: NIHMS474889-supplement-1.pdf-21-GENE
Caption: it was substantial, even for admixed population samples of even a few hundred individuals (**Supplementary Note and Supplementary Figs. 1–3**)
Genes (12): SRGAP2B DUSP22 XK PDE4DIP OTOP1 ZNF717 KMT2C FRG1 ZNF595 NBPF1 NOTCH2 PRIM2

Column: NIHMS474889-supplement-1.pdf-22-GPRIN2
Caption: it was substantial, even for admixed population samples of even a few hundred individuals (**Supplementary Note and Supplementary Figs. 1–3**)
Genes (7): TPTE OR4C45 KCNJ12 XK MAP2K3 ZNF285 BAGE
